Paper: PMC6328551
Gene lists read by software from the paper's tables and supplementary files (Rummagene). Names were converted to human gene symbols, whatever the organism studied; row order is not kept.

Column: 41467_2018_8004_MOESM4_ESM.xlsx-Function-Up_Regulated_With_AMPK_Substrate_Motif_Green_dots_in_Fig_2C
Caption: Ingenuity Pathway Analysis and reference mining (Fig. 2c, Supplementary Figure 2c–e, and Supplementary Data **3**)  Supplementary Data 3
Genes (29): ABLIM1, AHNAK, ARMC10, CGN, CHLSN, CTNNB1, DDB2, DHCR7, EML3, ESYT2, GGT7, GOLGA4, ITPRID2, KLC4, LARP7, LIMCH1, LIPE, LSR, MAST2, MFF, MTFR1L, NUFIP2, NUMA1, PGRMC2, RAB11FIP1, REEP1, REEP2, SMCR8, ZFYVE16

Column: 41467_2018_8004_MOESM4_ESM.xlsx-Function-Up_Regulated_without_AMPK_substrate_motif_Blue_dots_in_Fig_2C
Caption: Ingenuity Pathway Analysis and reference mining (Fig. 2c, Supplementary Figure 2c–e, and Supplementary Data **3**)  Supplementary Data 3
Genes (47): ABLIM1, ADD1, AHNAK, ARVCF, ATAD2, ATRX, CAAP1, CDCA5, CGN, CHCHD3, CHD2, DNM1, ESYT2, FAM234B, FARP1, GLI3, H1-2, ICE1, KIF18B, KLF3, KMT2D, LARP7, LCOR, LIMCH1, LMNA, MRGBP, NCOA5, NIPBL, NUMA1, PCM1, PDS5B, PEX1, PHF14, PHF2, PKP2, PLEC, POM121C, PTMS, RSF1, SCRIB, SLC26A6, SMARCA4, SQSTM1, SRRM2, SUN2, TGOLN2, USP42

Column: 41467_2018_8004_MOESM4_ESM.xlsx-Function-Down_Regulated_Orange_dots_in_Fig_2C
Caption: Ingenuity Pathway Analysis and reference mining (Fig. 2c, Supplementary Figure 2c–e, and Supplementary Data **3**)  Supplementary Data 3
Genes (43): APC, ATXN2L, CCNL1, CTR9, DNTTIP2, ELAVL1, EP300, EPB41L2, HMGA1, IWS1, JPT1, MPHOSPH10, MTDH, NEDD1, NFXL1, NOC2L, NONO, NOP56, NUCLEOLIN, NUFIP2, NUP214, OSBPL11, PABIR2, PHF8, PKN1, PLCH1, PRP4K, RAD18, RANBP2, RPL14, RPTOR, SEPTIN6, SET, SNAP23, SON, SP100, SRSF7, SUMO1, TOP2A, TP53BP1, WDR44, XRCC1, ZNF106

Column: 41467_2018_8004_MOESM3_ESM.xlsx-Higher_phospho-level_in_WT-Gene_names
Caption: search the raw mass spectrometry (MS) data and calculated the ratio between WT and AMPKα1/α**2**  Supplementary Data 2
Genes (70): ABLIM1, ADD1, AHNAK, ARMC10, ARVCF, ATAD2, ATRX, CAAP1, CDCA5, CGN, CHCHD3, CHD2, CHLSN, CTNNB1, DDB2, DHCR7, DNM1, EML3, ESYT2, FAM234B, FARP1, GGT7, GLI3, GOLGA4, H1-2, ICE1, ITPRID2, KIF18B, KLC4, KLF3, KMT2D, KRT18, LARP7, LCOR, LIMCH1, LIPE, LMNA, LSR, MAST2, MFF, MRGBP, MTFR1L, NCOA5, NIPBL, NUFIP2, NUMA1, PCM1, PDS5B, PEX1, PGRMC2, PHF14, PHF2, PKP2, PLEC, POM121C, PTMS, RAB11FIP1, REEP1, REEP2, RSF1, SCRIB, SLC26A6, SMARCA4, SMCR8, SQSTM1, SRRM2, SUN2, TGOLN2, USP42, ZFYVE16

Column: 41467_2018_8004_MOESM3_ESM.xlsx-Higher_phospho-level_in_WT-Unnamed_13
Caption: search the raw mass spectrometry (MS) data and calculated the ratio between WT and AMPKα1/α**2**  Supplementary Data 2
Genes (11): ABLIM1, AHNAK, CGN, CTNNB1, EML3, GOLGA4, KLC4, MFF, MTFR1L, NUMA1, SMCR8

Column: 41467_2018_8004_MOESM3_ESM.xlsx-Higher_phospho-level_in_DKO-Gene_names
Caption: search the raw mass spectrometry (MS) data and calculated the ratio between WT and AMPKα1/α**2**  Supplementary Data 2
Genes (40): APC, ATXN2L, CCNL1, CTR9, DNTTIP2, ELAVL1, EPB41L2, HMGA1, IWS1, JPT1, MPHOSPH10, MTDH, NEDD1, NFXL1, NOC2L, NONO, NOP56, NUCLEOLIN, NUFIP2, NUP214, OSBPL11, PHF8, PKN1, PLCH1, PRP4K, RAD18, RPL14, RPTOR, SEPTIN9, SET, SNAP23, SON, SP100, SRSF7, SUMO1, TOP2A, TP53BP1, WDR44, XRCC1, ZNF106

Column: 41467_2018_8004_MOESM5_ESM.xlsx-Sheet1-Gene_names
Caption: as AMPK phosphorylation sites (Fig. 2d). Specifically, they are sites in MFF S17211, CGN S1371**4**  Supplementary Data 4
Genes (22): ABLIM1, AHNAK, ARMC10, CHLSN, DDB2, DHCR7, ESYT2, GGT7, ITPRID2, LARP7, LIMCH1, LIPE, LSR, MAST2, MTFR1L, NUFIP2, NUMA1, PGRMC2, RAB11FIP1, REEP1, REEP2, ZFYVE16
